Paper: PMC7588423
Gene lists read by software from the paper's tables and supplementary files (Rummagene). Names were converted to human gene symbols, whatever the organism studied; row order is not kept.

Column: 41598_2020_Article_74982.nxml--Symbol
Caption: cross-validation with clinical ER and HER2 status incorporated as covariates were detailed in Table **4**  Genes used in relapse-free survival predictionCLDN15WDFY2GPBP1L1MDN1GNRH1GOLGA4DSERG1AP000330.8LOC645513DOCK4
Genes (7): CLDN15, DOCK4, GNRH1, GOLGA4, GPBP1L1, MDN1, WDFY2
